Paper: PMC10175596
Gene lists read by software from the paper's tables and supplementary files (Rummagene). Names were converted to human gene symbols, whatever the organism studied; row order is not kept.

Column: Table3.DOCX-0-Name
Caption: Click here for additional data file
Genes (10): CCR5 CD24 CD38 CD3D IL7R ITK LCK PTPRC SLAMF1 STAT1
